Gene lists read by software from the paper's tables and supplementary files (Rummagene). Names were converted to human gene symbols, whatever the organism studied; row order is not kept.

Genes (8): LOXL3 BMP4 COL11A2 COL9A2 COL11A1 COL2A1 COL9A3 COL9A1
Column: bmjophth-10-1.nxml-Table_1-Gene_associated

Paper: PMC12121566
